Paper: PMC6760852
Source: Rummagene, which extracts columns of genes from supplementary tables. Genes are given as human symbols even where the study used another organism, and not in the table's order.

Column: v1.xml-Table_1-Unnamed_0
Genes (6): BAG6, C6orf47, CLIC1, GPANK1, MSH5, PRB3
